Source: Rummagene, which extracts columns of genes from supplementary tables. Genes are given as human symbols even where the study used another organism, and not in the table's order.

Genes (8): ACSS2, FASN, GAPDH, HMGCR, ID3, SREBF1, SREBF2, TBP
Column: crc-21-0033-s01.docx-1-Gene_Symbol
Caption: is available under accession number GSE179235. For additional materials and methods, see the online **Supplementary Materials and Methods**  Supplementary materials and methods and figure legends  Click here for additional data file

Paper: PMC8849551
